Paper: PMC11758227
Source: Rummagene, which extracts columns of genes from supplementary tables. Genes are given as human symbols even where the study used another organism, and not in the table's order.

Column: fonc-14-1512339.nxml-Table_4-Mutant_gene
Genes (10): FANCD2, BRCA2, TP53, PIK3CA, BRIP1, BRCA1, MSH6, RAD51D, PMS1, MLH3
